Paper: PMC4175592
Source: Rummagene, which extracts columns of genes from supplementary tables. Genes are given as human symbols even where the study used another organism, and not in the table's order.

Column: ncomms5760-s3.xlsx-Supplementary_Data_2-Unnamed_1
Caption: Supplementary Data 2Summary of all 53 Tra2-dependent human exons identified in MDA-MB-231 cellsand 38 exons which had iCLIP coverage but did not respond to joint Tra2a/Tra2β protein depletion
Genes (80): SSR1, NEXN, ITGA3, PRPF3, ATXN2, PDCD6IP, FAM234A, PAM, MPHOSPH10, NASP, CLOCK, N4BP2L2, DUSP10, FAM120B, TRA2A, CCDC112, PPP1R7, HNRNPDL, UACA, IGF2BP2, ZBTB40, PPP6R3, DNAJA1, SMYD2, CARS1, TRA2B, GALNT11, KDM3A, LYPLAL1, ZCCHC7, IBTK, PHF14, ZZZ3, MATR3, SPECC1, HDLBP, PRMT2, TTC14, CDCA7L, NFXL1, SETD2, KIAA0586, NUB1, CANX, JARID2, ATRX, NGLY1, KIF14, TBC1D12, CALD1, VAPB, CCNL1, CHEK1, HMGN1, PAK1, METAP2, CEP95, IWS1, BDP1, SON, MORF4L2, TUT4, KIF4A, KDM5A, NCOA1, ZCCHC9, MSL3, SMC4, GLYR1, MIER1, ANKRD17, FNBP4, NIPBL, ADAM9, NUFIP2, CSDE1, ANKRD1, DDX24, ANLN, EIF5B
